Paper: PMC10089173
Source: Rummagene, which extracts columns of genes from supplementary tables. Genes are given as human symbols even where the study used another organism, and not in the table's order.

Column: pnas.2208860120.sd01.xlsx-200113_Diana_XPA_Stats-Unnamed_2
Caption: Dataset S01 (XLSX)  Click here for additional data file
Genes (805): ABCF1, ACADVL, ACIN1, ACTN1, ACTR1A, ADAR, ADNP, ADRM1, AFG3L2, AGK, AGPS, AHNAK, AIMP2, ALDH18A1, ALDH1B1, ALDOA, ALYREF, AMPD2, ANLN, ANP32A, ANXA1, ANXA7, AP1G1, APOBEC3B, APOBEC3C, AQR, ARCN1, ARGLU1, ARL1, ATL3, ATOX1, ATP1B3, ATP2A2, ATP5F1A, ATP5F1B, ATP5F1C, ATP5F1D, ATP5ME, ATP5PB, ATP5PD, ATP5PF, ATP5PO, AURKA, BAG2, BAG3, BANF1, BAX, BAZ1B, BCAP31, BCLAF1, BRIX1, BSG, BTF3, BYSL, BZW1, BZW2, CAD, CALD1, CALU, CAND1, CANX, CAP1, CAPN1, CAPRIN1, CAPZA1, CAPZB, CAV1, CAVIN1, CBS, CBX1, CBX3, CBX5, CCAR2, CCDC82, CCDC9, CCDC9B, CCNB1, CCNL1, CCT2, CCT3, CCT4, CCT5, CCT6A, CCT7, CCT8, CD151, CD44, CDC42, CDC5L, CDC73, CDK2, CENATAC, CETN2, CFL1, CHAMP1, CHD2, CHD4, CHLSN, CHMP1A, CHTOP, CKAP4, CKAP5, CLTC, CNN2, CNN3, CNOT12, COPA, COPB1, COPB2, COPG1, COX4I1, CRKL, CRNKL1, CROCC, CSE1L, CSNK2A2, CSRP2, CSTB, CTCF, CTNNA1, CTNND1, CTPS1, CTR9, CTTN, CYB5A, CYB5B, CYB5R3, CYC1, DAD1, DARS1, DCTN2, DDB1, DDOST, DDX1, DDX17, DDX21, DDX5, DDX50, DHRS2, DHX15, DHX30, DHX36, DHX9, DKC1, DLST, DNAJA1, DNAJA2, DNAJC10, DNAJC9, DPM1, DPYSL2, DSP, DSTN, DUT, DYNC1H1, DYNC1I2, EBNA1BP2, EEF1A2, EEF1B2, EEF1D, EEF1G, EEF2, EFTUD2, EIF2B2, EIF2S1, EIF3A, EIF3B, EIF3D, EIF3E, EIF3F, EIF3G, EIF3H, EIF3I, EIF3L, EIF3M, EIF4A3, EIF4B, EIF4G1, EIF4G2, ELAVL1, ELOC, EMC1, EMD, ENO1, EPB41L2, EPRS1, ERH, ERLIN1, ESYT1, EYA4, EZHIP, EZR, FABP5, FADS2, FAM120A, FARSA, FARSB, FASN, FAU, FBXO22, FDFT1, FKBP4, FLNA, FLNC, FLOT1, FLOT2, FMR1, FN3KRP, FOXK1, FSCN1, FTSJ3, FUBP1, FXR1, FYTTD1, G3BP1, G6PD, GANAB, GAPDH, GART, GCN1, GFPT1, GLOD4, GMPS, GNAS, GOLGA4, GOLT1B, GPATCH8, GPD2, GSTP1, H1-0, H1-1, H1-10, H1-2, H2AX, H3-7, H4C1, HACD2, HACD3, HADHA, HADHB, HAT1, HDAC10, HDAC2, HDAC6, HDGF, HDGFL2, HEXIM1, HLA-B, HM13, HMG20A, HMGN2, HNRNPA0, HNRNPA2B1, HNRNPA3, HNRNPAB, HNRNPC, HNRNPD, HNRNPDL, HNRNPF, HNRNPH1, HNRNPH2, HNRNPH3, HNRNPK, HNRNPL, HNRNPM, HNRNPR, HNRNPU, HP1BP3, HSBP1, HSD17B10, HSD17B11, HSDL2, HSP90AA1, HSP90AB1, HSP90B1, HSPA4, HSPA5, HSPA8, HSPA9, HSPB1, HSPD1, HSPE1, HSPH1, IARS1, IBA57, IGF2BP2, IKBIP, IL18, ILF2, ILF3, IMPDH2, IPO5, IPO7, IQGAP1, ISOC2, ITGA3, ITGB1, IWS1, JADE1, JPT1, KARS1, KAT7, KHDRBS1, KHSRP, KIF2C, KIF5B, KPNA2, KPNB1, KRT18, KTN1, LANCL1, LANCL2, LARP1, LARS1, LAS1L, LASP1, LBR, LDHA, LDHB, LEO1, LETM1, LGALS1, LIG3, LIMA1, LMNA, LMNB1, LMNB2, LPCAT3, LRPPRC, LRRC40, LRRC59, LSM14B, LTV1, LUC7L2, LUC7L3, LYAR, LYPLA2, M6PR, MACROH2A1, MACROH2A2, MAGEA4, MAGEB2, MAGED2, MAGOHB, MAP4, MAT2A, MATR3, MCM3, MCM5, MEAF6, MFAP1, MIF, MKI67, MLEC, MOCS2, MOGS, MRPL12, MRPS22, MRPS23, MRPS27, MRPS28, MRPS9, MSH2, MSH6, MSN, MTDH, MTFR2, MTHFD1, MTHFD1L, MVP, MYBBP1A, MYD88, MYH9, MYL6, MYO1B, MYO1C, NACA, NAMPT, NAP1L1, NAP1L4, NCAPD2, NCAPH, NCBP1, NCOA5, NDUFS3, NFKB2, NIFK, NNT, NOL9, NOLC1, NONO, NOP2, NPM1, NRBP1, NSDHL, NUBP2, NUCLEOLIN, NUDC, NUDT16L1, NUMA1, NUP155, NUP93, OCIAD2, OGFR, OPA1, PABPN1, PAF1, PAICS, PALLD, PARK7, PARP1, PARP2, PBK, PCBP1, PCBP2, PCMT1, PDCD6IP, PDIA3, PDIA6, PEF1, PELO, PELP1, PFAS, PFKP, PFN1, PFN2, PGAM5, PGRMC1, PGRMC2, PHB1, PHB2, PHGDH, PKM, PKP2, PLAA, PLEC, PLIN3, PLPBP, PNN, POGZ, POLR2A, POLR2B, POLR2C, POLR2D, POLR2E, POLR2H, POLR2L, PPHLN1, PPIA, PPIG, PPIH, PPIL1, PPME1, PPP2R1A, PQBP1, PRDX1, PRDX2, PRDX3, PRDX6, PRKAG1, PRKCSH, PRKDC, PRKRA, PRMT1, PRP4K, PRPF19, PRPF31, PRPF38A, PRPF4, PRPF40A, PRPF8, PRRC2C, PSMC1, PSMC2, PSMC3, PSMC4, PSMC5, PSMC6, PSMD1, PSMD11, PSMD13, PSMD2, PSMD3, PSMD7, PSMD8, PSME1, PSME2, PSME3, PTBP1, PTMA, PTMS, PTPN1, PTPN11, PUF60, PXN, RAB10, RAB14, RAB18, RAB1A, RAB21, RAB2A, RAB32, RAB34, RAB5C, RAB7A, RAB8A, RAD23B, RALY, RAN, RANGAP1, RAP1B, RARS1, RBBP6, RBM12B, RBM15, RBM25, RBM39, RBM8A, RBMX, RBMXL1, RCC2, RCN1, RDH11, RECQL, RFC1, RFC4, RFC5, RNPS1, RPL10A, RPL11, RPL12, RPL13, RPL14, RPL15, RPL18, RPL18A, RPL19, RPL21, RPL22, RPL22L1, RPL23, RPL23A, RPL24, RPL26, RPL26L1, RPL27, RPL27A, RPL28, RPL29, RPL3, RPL30, RPL31, RPL32, RPL34, RPL35, RPL35A, RPL36, RPL36AL, RPL37A, RPL38, RPL4, RPL5, RPL6, RPL7, RPL7A, RPL8, RPL9, RPLP1, RPLP2, RPN1, RPN2, RPRD1B, RPRD2, RPS11, RPS12, RPS13, RPS14, RPS15, RPS15A, RPS16, RPS17, RPS18, RPS19, RPS2, RPS20, RPS21, RPS23, RPS24, RPS25, RPS27L, RPS28, RPS3, RPS3A, RPS4X, RPS5, RPS6, RPS7, RPS8, RPS9, RPSA, RRBP1, RRM2, RRM2B, RRP12, RSF1, RSL1D1, RTCB, RTF1, RTN4, RTRAF, RUVBL1, RUVBL2, SAFB, SAFB2, SAP18, SAP30BP, SAR1A, SARNP, SART1, SCAF1, SCAF11, SCAMP3, SCRIB, SEC11A, SEC22B, SEC24C, SEC61B, SEC61G, SEPTIN7, SEPTIN9, SERBP1, SERPINH1, SF1, SF3A1, SF3A2, SF3A3, SF3B1, SF3B2, SF3B3, SF3B4, SF3B6, SFN, SFPQ, SFXN1, SHC1, SIAH1, SKIC8, SKP1, SLC1A5, SLC25A3, SLC25A5, SLC25A6, SLC2A1, SLC3A2, SLC7A5, SLTM, SMAP1, SMARCA1, SMARCA5, SMARCC2, SMARCE1, SMC2, SMC4, SMU1, SNRNP200, SNRNP40, SNRNP70, SNRPA1, SNRPB2, SNRPC, SNRPD1, SNRPD2, SNW1, SON, SPCS2, SPEN, SRP54, SRP68, SRP72, SRPRB, SRRM1, SRRM2, SRRT, SRSF1, SRSF10, SRSF2, SRSF3, SRSF4, SRSF5, SRSF6, SRSF7, SRSF9, SSR1, SSR3, SSR4, SSRP1, STAT1, STAT3, STAU1, STIP1, STMN1, STOML2, STT3A, STT3B, SUPT16H, SUPT5H, SUPT6H, SURF4, SYNCRIP, TAGLN2, TASOR, TASOR2, TBCB, TCF20, TCOF1, TCP1, TECR, TEX10, TFRC, THRAP3, TIMM44, TIMM50, TK1, TLN1, TM9SF3, TM9SF4, TMED10, TMED2, TMEM109, TMEM33, TMEM43, TMPO, TMSB10, TMSB4X, TMX1, TNPO1, TOP2A, TOP2B, TPD52, TPD52L2, TPM1, TRA2A, TRA2B, TRAP1, TRIM25, TRIM28, TRIM5, TRIP13, TSG101, TSPYL5, TSR1, TUBA1A, TUBA1B, TUBA3E, TUBB, TUBB3, TUBB4B, TUBB6, TUFM, TXN, U2AF1, U2AF2, UBA1, UBE2L6, UPP1, UQCRC2, UQCRFS1, USP5, VAPA, VAT1, VCP, VDAC1, VDAC2, VIM, VIRMA, WBP11, WDR18, WTAP, XPA, XPO1, XPO5, XPO7, XRCC5, XRCC6, XRN2, YBX1, YBX3, YKT6, YTHDC1, YWHAB, YWHAE, YWHAG, YWHAQ, YWHAZ, ZC3H13, ZC3H18, ZC3HAV1L, ZFR, ZMPSTE24, ZNF185, ZNF207, ZNF280C, ZNF326, ZRANB2, ZW10
